Paper: PMC9671803
Source: Rummagene, which extracts columns of genes from supplementary tables. Genes are given as human symbols even where the study used another organism, and not in the table's order.

Column: 41591_2022_2015_MOESM3_ESM.xlsx-Mutation_data2-Gene
Caption: versions of the IMCgp100-102 study protocol and statistical analysis plan are available at ClinicalTrials.gov (NCT0257030**8**)  Anonymized gene sequencing mutation data of patients for the five uveal associated genes
Genes (6): SF3B1, PLCB4, GNAQ, BAP1, GNA11, CYSLTR2
